Paper: PMC10065997
Gene lists read by software from the paper's tables and supplementary files (Rummagene). Names were converted to human gene symbols, whatever the organism studied; row order is not kept.

Column: 10549_2023_Article_6910.nxml--Patient
Caption: to be estrogen receptor (ER) positive at 75%, progesterone receptor (PR) 0, and HER2/neu **1**  Germline and somatic genetic sequencingPatient APALB2Tumor NGSESR1MAP3K1LRP1BKMT2C (MLL3)CKS1BELF3ERCC4BRCA1BRCA2ACVR1MAP3K7ZNF471WNK1CXCR4SMARCA4MYCNATRSRP14MEF2BDEFB119ALKPDGFRBCTNNA1ATICCBLACVR1BSYNE1TANC1ERCC1Patient BRUNX1ARID1BRAD21MIB1ERBB4MKI67 (Ki-67)CALRHIST1H1ELAG3MYH11QKITBX3APOBPTPN13
Genes (42): ACVR1, ACVR1B, ALK, APOB, ARID1B, ATIC, ATR, BRCA1, BRCA2, CALR, CBL, CKS1B, CTNNA1, CXCR4, DEFB119, ELF3, ERBB4, ERCC1, ERCC4, ESR1, H1-4, LAG3, LRP1B, MAP3K1, MAP3K7, MEF2B, MIB1, MYCN, MYH11, PALB2, PDGFRB, PTPN13, QKI, RAD21, RUNX1, SMARCA4, SRP14, SYNE1, TANC1, TBX3, WNK1, ZNF471
